Paper: PMC12795684
Source: Rummagene, which extracts columns of genes from supplementary tables. Genes are given as human symbols even where the study used another organism, and not in the table's order.

Column: mmc4.xlsx-Interolog_pairs-Unnamed_3
Genes (36): AKT1, CLK1, CPSF6, CPSF7, CSNK2A1, CSNK2B, CUL3, DNAJC24, DYRK2, GSK3B, GTF2H2, GTF2H2C, HNRNPM, IP6K1, MTREX, NEDD4, NF1, PATL1, PDCD11, PPP1CB, PRP4K, RBM39, RBM6, SF3B1, SNRNP27, SRPK1, SRPK2, SRPK3, SRRM2, SRSF1, SRSF11, SRSF3, SRSF7, SRSF8, TRA2A, TRA2B

Column: mmc4.xlsx-All_PPI-Unnamed_2
Genes (488): ABCA13, ABCD3, ACIN1, ACOX2, ADAR, AHCYL1, AHCYL2, AIP, AKAP5, AKT1, ANKFY1, AP2M1, APEX1, APOBEC3D, APOBEC3F, APP, ARFGAP2, ARGLU1, ARHGEF12, ARPC4, ASL, ASPSCR1, ASXL3, ATG101, ATG16L1, ATG5, ATP10A, ATP4A, ATR, B2M, BAG3, BCLAF1, BIVM-ERCC5, BPIFA1, BPIFB1, BRCA1, C1orf94, CACTIN, CAMK2A, CARM1, CASC3, CCDC9, CCNT1, CDC37, CDC42, CDCP1, CDH23, CDK12, CDK9, CDKN2A, CDX1, CELSR3, CENPE, CEP95, CFAP20, CFAP20DC, CFAP251, CHCHD2, CHERP, CHMP6, CHTOP, CKAP5, CLASRP, CLK1, CLK2, CLK3, CLK4, COCH, CPSF1, CPSF2, CPSF4, CPSF6, CPSF7, CRNKL1, CSNK1A1, CSNK2A1, CSNK2B, CTNND2, CUL3, CUL9, CWC27, CYP46A1, DAXX, DBR1, DCAF4, DDIT4L, DDX23, DENND4A, DHX40, DMBT1, DNAJC13, DNAJC24, DOCK9, DPYD, DSC2, DSP, DVL3, DYRK2, ECE1, EED, EGFR, EHHADH, EIF4ENIF1, ELAVL2, ELP6, ENO1, ENTREP2, EPB41L1, EPB41L2, EPB41L3, ERCC5, ERFE, ESR1, ESR2, EXOSC2, FAAP24, FANCM, FAT1, FBF1, FGFRL1, FHIP2B, FIP1L1, FKBP5, FTSJ1, GEMIN2, GEMIN5, GHSR, GLYR1, GMCL1, GOLM1, GPALPP1, GPATCH8, GRM6, GSDMB, GSK3B, GSPT2, GTF2H1, GTF2H2, GTF2H2C, GTF2H3, GTPBP2, H2BC12, HADH, HAL, HERC2, HEXIM1, HIRIP3, HIVEP1, HNMT, HNRNPA0, HNRNPA1, HNRNPA3, HNRNPC, HNRNPCL1, HNRNPCL2, HNRNPF, HNRNPH1, HNRNPL, HNRNPM, HNRNPR, HNRNPUL2, HOXB6, HOXB7, HOXC4, HSP90AA1, HSP90AB1, HSPBP1, HTATSF1, HUWE1, ICE1, IMPDH2, INCA1, IP6K1, ISG15, ITGA5, JMJD6, JPH4, KATNA1, KHDRBS1, KIF14, KIF23, KLC1, KLHL2, KPNA1, KPNA2, KPNA6, KPNB1, KRT8, KRTAP10-11, KRTAP10-3, KRTAP10-6, KRTAP10-7, KRTAP10-8, KRTAP10-9, LARP1, LARP1B, LARP4B, LARP7, LATS1, LBR, LIN28A, LINS1, LMNA, LNX1, LOC102724594, LRRC1, LTF, LUC7L, LUC7L2, LUC7L3, LUZP4, LYAR, MAGT1, MAP3K21, MAP7, MCM3, MDK, MEPCE, MFHAS1, MICU3, MITF, MKRN2, MLLT1, MOV10, MRPL2, MRPL4, MRPS18B, MRPS23, MRPS31, MRPS34, MRPS35, MTBP, MTCL1, MTPAP, MTREX, MYC, MYOM1, NCBP1, NCBP3, NCOA5, NCOR1, NEDD4, NEIL1, NF1, NFKBIL1, NIP7, NKAPD1, NKAPL, NKTR, NPM1, NR2C2, NRDC, NUCLEOLIN, NUP153, NUP42, NXF1, OAS2, PABPC1, PABPC4, PABPC5, PAIP1, PAIP2B, PATL1, PATZ1, PDCD11, PDE9A, PHF3, PHLDB2, PIAS4, PIGR, PIM2, PIP4K2B, PKD1L1, PKP2, PLAAT5, PLD3, PLEKHA4, PLXDC2, PNN, POF1B, POLDIP3, PPFIBP2, PPHLN1, PPIG, PPP1CB, PPP4R3A, PRB2, PRB3, PRDX5, PRKDC, PRM1, PRMT1, PRMT5, PRP4K, PRPF38A, PRPF38B, PRPF4, PRPF6, PRR3, PSEN2, PSME3, PSME3IP1, PTBP3, PTCD3, PTPA, PTPN1, PTPN22, PUF60, PURG, RAD18, RAD21L1, RAPH1, RASA4, RASL12, RBBP6, RBM15, RBM39, RBM6, RBM7, RBMS2, RBMX, RBMXL1, RBMY1A1, RBMY1D, RBMY1F, RBMY1J, RC3H2, REPIN1, REV1, RGMA, RGS3, RHOA, RIGI, RLF, RNF151, RNF181, RNF4, RNF8, RNPS1, RPL5, RPS27A, RPS4Y1, RPUSD3, RRP1, RRP1B, RSBN1L, RSRP1, SAFB, SAFB2, SAG, SAMD9L, SAP18, SCARA3, SCRIB, SDCBP, SDF4, SERPINB3, SERPINI2, SETD2, SF3B1, SFMBT2, SH2B2, SH3KBP1, SHROOM1, SIRT1, SLAMF7, SLC35D3, SLC75A1, SLFN5, SLTM, SNIP1, SNRNP27, SNRNP35, SNRNP70, SNRPA, SNRPC, SON, SPATS2, SPATS2L, SPEN, SPTBN4, SRPK1, SRPK2, SRPK3, SRRM1, SRRM2, SRRM4, SRRT, SRSF1, SRSF10, SRSF11, SRSF12, SRSF3, SRSF4, SRSF5, SRSF6, SRSF7, SRSF8, SSBP3, STIP1, STK31, STUB1, SUB1, SUV39H1, SUZ12, SVOP, SYMPK, TACC2, TBC1D9B, TDRD9, TERF1, TERF2, TEX11, TEX264, THRAP3, THY1, TINF2, TIPARP, TJP2, TLN2, TMPO, TMPRSS2, TNIP2, TNPO3, TOPORS, TP53, TP53RK, TRA2A, TRA2B, TRIM25, TRIM27, TRIM50, U2AF1, U2AF2, UBE2O, UBL5, UBR5, UNC13B, USP11, USP13, USP7, USP9X, USP9Y, VIRMA, VWA7, WDR33, WDR6, YAF2, YBX2, YTHDC1, YTHDF1, YWHAB, YWHAG, YWHAH, YWHAQ, YWHAZ, ZC3H11A, ZC3H13, ZC3H14, ZC3H18, ZCCHC10, ZCCHC8, ZFR, ZG16B, ZMYND10, ZNF136, ZNF148, ZNF263, ZNF30, ZNF317, ZNF346, ZNF394, ZNF398, ZNF436, ZNF440, ZNF473, ZNF491, ZNF558, ZNF638, ZNF764, ZNF768, ZNF777, ZNF830, ZNF835, ZNF837, ZRANB1, ZRSR2, ZSCAN21
